Paper: PMC12434813
Source: Rummagene, which extracts columns of genes from supplementary tables. Genes are given as human symbols even where the study used another organism, and not in the table's order.

Column: ijmsv22p3722.nxml-Table_1-Genes
Genes (11): IL1B TJP1 BMAL1 CRHR2 OCLN IL6 TNF CLDN1 GAPDH CRHR1 CLOCK
